Paper: PMC4198921
Source: Rummagene, which extracts columns of genes from supplementary tables. Genes are given as human symbols even where the study used another organism, and not in the table's order.

Column: genes-05-00615.nxml--Gene
Caption: The genetic basis of various skin diseases (**Table 1**)  Examples of genes associated with skin disease discovered using exome sequencing technologyAAGABADAM10AQP5ENPP1EXPH5HOXC13KANK2MBTPS2POFUT1POGLUT1SERPINB7TRPV3
Genes (12): AAGAB, ADAM10, AQP5, ENPP1, EXPH5, HOXC13, KANK2, MBTPS2, POFUT1, POGLUT1, SERPINB7, TRPV3
